Paper: PMC8792890
Source: Rummagene, which extracts columns of genes from supplementary tables. Genes are given as human symbols even where the study used another organism, and not in the table's order.

Column: formative_v6i1e31759.nxml--Unnamed_3
Caption: the combination of headings A-E and interest term groupings 1-9 used in this study (**Table 1**)  Headlines, interest terms, and advertisement IDs used in round 1Breast Density KnowledgeD1D2D3D4D5D6D7D8D9
Genes (7): C2 C3 C4A C5 C6 C7 C9

Column: formative_v6i1e31759.nxml--Unnamed_4
Genes (6): ACKR2 CENPX DIO2 DIO3 MAB21L3 UBA7
